Gene lists read by software from the paper's tables and supplementary files (Rummagene). Names were converted to human gene symbols, whatever the organism studied; row order is not kept.

Genes (18): PTPN11, KRAS, CSF3R, DIS3, SF1, EZH2, MPL, JAK2, EP300, UNC13D, RUNX1, SF3B1, JAK1, FAT1, NRAS, KMT2D, TP53, CREBBP
Column: cjh-39-02-098.nxml--突变基因
Caption: 在所有B-ALL患者中，SF1基因突变率最高，达10.62%（12例），突变位点包括p.M449V、p.M475V、p.M600V、p.Y476C、p.T474A、p.Y476C、p.A1574T、p.T2321M、p.G2480S。其余突变率较高的基因及相应突变位点详见**表1**  成人急性B淋巴细胞白血病患者突变基因及相应的氨基酸改变位点FAT1SF1NRASCREBBPPTPN11JAK2DIS3MPLKMT2DEP300RUNX1TP53EZH2KRASSF3B1JAK1CSF3RUNC13D

Paper: PMC7342576
